Paper: PMC12643502
Gene lists read by software from the paper's tables and supplementary files (Rummagene). Names were converted to human gene symbols, whatever the organism studied; row order is not kept.

Column: jciinsight-10-195436-s147.pdf-23-Feature
Genes (7): ATP1B2, CD200R1, CD83, DAAM2, FCER1A, OLAH, SLC5A5

Column: jciinsight-10-195436-s149.xlsx-A-delabel; jciinsight-10-195436-s153.xlsx-Fig_2A-delabel
Genes (11): DAAM2, FCER1A, HLA-DMA, HLA-DMB, HLA-DQA1, HLA-DRA, LRRN3, MAOA, PCSK9, RNASE2, S100A12

Column: jciinsight-10-195436-s150.xlsx-A-delabel; jciinsight-10-195436-s153.xlsx-Fig_2C-delabel_pbmc; jciinsight-10-195436-s153.xlsx-Fig_2C-delabel_nasal; jciinsight-10-195436-s153.xlsx-Fig_S1A-delabel
Genes (10): DAAM2, FCER1A, HLA-DMA, HLA-DMB, HLA-DQA1, HLA-DRA, MAOA, PCSK9, RNASE2, S100A12

Column: jciinsight-10-195436-s153.xlsx-Fig_2C-delabel
Genes (7): AMPD3, CAMK2D, HSPA1A, MAP3K12, OLAH, RBM3, SRSF5

Column: jciinsight-10-195436-s153.xlsx-Fig_3C-delabel
Genes (356): ABCA13, ABHD14A, ABHD5, ADA2, ADAMTS10, ADGRG1, ADGRL1, AGAP3, AGFG1, AKR1B1, ALCAM, ALOX5AP, AMZ2, ANGEL1, ANKRD13C, ANKRD22, ANXA3, APCDD1L, APMAP, ARG1, ARHGEF10L, ARL4C, ARPC5L, ARRB1, ATP10A, ATP6V0E2, ATP6V1E1, ATP8B2, ATP8B4, AVIL, AZU1, B4GALT4, BAZ1A, BBS2, BCL11B, BCL9L, BIN1, BMX, BORCS5, BPI, BTN3A2, BTN3A3, C14orf119, C1orf226, CA4, CARD11, CARMIL2, CCDC121, CCDC126, CD101, CD24, CD244, CD247, CD3G, CD4, CD6, CD74, CDADC1, CDKN2C, CEACAM1, CEACAM8, CEBPE, CFAP92, CFLAR, CHN2, CLEC4D, COL17A1, COMMD7, CR1L, CRISP3, CSF1R, CSGALNACT2, CTSG, CYREN, CYYR1, DACH1, DCAF6, DDX47, DEFA4, DHCR7, DHRS9, DNAJC6, DNPEP, DPY19L3, DTX2, DYNLT5, DYRK2, DYRK3, E2F2, ELANE, EMC2, ENG, EPAS1, EPB41L3, EPHX2, ERG, ERLIN1, ESYT1, ETF1, EVL, EXOSC4, F12, FAM110B, FAM169A, FBLN7, FBXO30, FBXO32, FBXW2, FGD4, FHIP2B, FKBP5, FLT1, FOXN2, FOXN3, FPGS, FUS, FZD5, GABARAPL2, GADD45A, GATA3, GBE1, GCLM, GCNT1, GFUS, GLOD4, GPA33, GPBAR1, GPR160, GPR174, GPR84, GRB10, GSKIP, GSTK1, GYG1, H2AC13, H2AC16, H2AJ, HAL, HAPLN3, HBEGF, HDAC9, HEG1, HFE, HGF, HIP1R, HIPK2, HMGB2, HMGN1, HP, HYAL3, ICA1, ICAM2, IDH3A, IFITM2, IFT20, IFT80, IGSF9B, IL18R1, IL18RAP, IL1R2, IL2RB, IL32, IL7R, INHBA, INPP4B, INSIG2, IRAK3, ITFG2, ITGAL, ITGB7, ITK, JAKMIP1, JOSD1, KBTBD6, KBTBD7, KCNK5, KDM2B, KL, KLF11, KLHL2, KLRD1, KLRG1, KLRK1, LCK, LCN2, LEF1, LIG4, LNPK, LPIN1, LPL, LTBP3, LY86, LY9, MACIR, MACO1, MAFG, MAN1C1, MAP3K14, MAP4K1, MAPRE1, MCEMP1, MCU, MDFIC, METTL9, MFNG, MLLT6, MMP8, MOSPD3, MPO, MPRIP, MS4A3, MS4A4A, MSMO1, NAAA, NASP, NECTIN3, NEIL3, NFYC, NLK, NLRC4, NMT2, NOP53, NOS1AP, NUDT4, NUP214, OLFM4, OXNAD1, PADI4, PCED1B, PCMTD1, PCNX2, PCSK7, PCSK9, PDE4DIP, PDE6H, PECAM1, PECR, PFKFB2, PGLYRP1, PLCG1, PLD1, PLEKHB1, PLEKHO1, PLTP, PLXDC1, PPARG, PPL, PPP1R13B, PPRC1, PRKCH, PRR5L, PRTN3, PSTPIP2, QSOX1, RAB33A, RAB44, RABL2A, RASA4, RASSF4, RBPJ, REEP6, RETN, RFESD, RFLNB, RFTN1, RGL4, RHAG, RNASE3, RNF157, ROGDI, RORA, S100A12, S100P, SAMHD1, SAMSN1, SBK1, SERINC2, SERPINB1, SERPINB10, SFI1, SFXN2, SH2D3A, SIDT1, SIGIRR, SIRT5, SKAP1, SLC25A51, SLC26A6, SLC28A3, SLC2A6, SLC36A4, SLC4A8, SLC66A3, SLCO4C1, SNED1, SPN, SPON2, SPTA1, ST3GAL5, STBD1, STOM, SWT1, TACSTD2, TAFA1, TCF7, TCN1, TEC, TESPA1, TEX2, TFDP1, TGFBI, THEM4, THOC5, TIAM1, TIMP4, TIPE3, TMED2, TMED8, TMEM268, TMEM87A, TNFRSF25, TNFRSF9, TNFSF14, TPCN1, TRABD2A, TRAPPC6B, TRIQK, TSEN54, TSPAN18, TSPAN2, TTC12, TTC24, TTC39C, TTYH2, TVP23C, TXN, TXNDC11, UBASH3A, UBE2H, UBE2N, UGCG, UPP1, USP36, VNN1, VSIG1, VSTM1, WBP4, WDR86, ZAP70, ZC3H12D, ZDHHC2, ZDHHC3, ZFYVE28, ZMAT2, ZNF385A, ZNF827
